Paper: PMC6525321 (part 2 of 8)
Gene lists read by software from the paper's tables and supplementary files (Rummagene). Names were converted to human gene symbols, whatever the organism studied; row order is not kept.

Column: mmc7.xlsx-d6-Unnamed_1
Caption: d24 that could help enhance the molecular interpretation of small-molecule action (Figure 6A and **Table S6**)  Table S6. Overlapping Compound-Transcript and Sensitivity-Expression Pairs, Related to Figure 6
Genes (2131): AAAS, ABCA7, ABCC2, ABCE1, ABHD14A, ABHD4, ABI1, ABL2, ABT1, ACAA2, ACAD8, ACADM, ACADVL, ACAP1, ACIN1, ACO1, ACO2, ACSBG2, ACSL3, ACTMAP, ACTR6, ACTR8, ACVR1, ADA2, ADAM15, ADAM9, ADAR, ADCY7, ADGRA3, ADGRF1, ADM, ADNP, ADNP2, ADORA2B, ADPRM, ADRM1, AEBP1, AFF4, AFG3L2, AGO3, AGPAT5, AGTPBP1, AHCTF1, AHNAK2, AIF1, AK2, AKAP10, AKAP17A, AKAP8, AKIRIN2, AKR1C1, AKR1C2, AKTIP, ALDH3A1, ALDH5A1, ALG6, ALKBH1, ALOX5AP, AMD1, AMOTL2, AMT, ANAPC13, ANG, ANGEL1, ANGEL2, ANKMY1, ANKRD17, ANKRD27, ANKRD46, ANKRD53, ANP32A, ANP32B, ANP32E, ANXA11, ANXA4, AOPEP, AP5S1, APBA3, APBB1IP, APEX1, APMAP, APOBR, APPL1, AQP8, ARF4, ARFGAP2, ARGLU1, ARHGAP1, ARHGAP11A, ARHGAP12, ARHGAP15, ARHGAP19, ARHGAP25, ARHGAP29, ARHGAP33, ARHGEF2, ARHGEF5, ARHGEF7, ARID1A, ARID3A, ARID4A, ARID4B, ARID5A, ARIH1, ARIH2, ARL5A, ARL6IP1, ARMC6, ARMC7, ARNT, ARPC1A, ARPC5L, ARRB2, ARSD, ASAP3, ASF1A, ASF1B, ASIC1, ASMTL, ASNSD1, ASXL2, ATAD2B, ATAD5, ATAT1, ATF1, ATF2, ATF5, ATG2B, ATG4B, ATG9A, ATOSB, ATP10D, ATP1A3, ATP1B1, ATP2A3, ATP5IF1, ATP5MC2, ATP6AP2, ATP6V0C, ATP6V0D1, ATP6V1B2, ATP6V1D, ATP6V1E1, ATP6V1G2, ATP9A, ATP9B, ATPAF2, ATXN7, AUNIP, AURKA, AURKB, AVPI1, AXL, B3GALT4, B4GALT5, B4GALT7, B9D1, BAG3, BAP1, BARD1, BAZ1A, BCKDHB, BCKDK, BCL10, BCL11A, BCL2L11, BCL2L13, BCL2L2, BCL3, BCL7C, BCLAF1, BCOR, BDH2, BEND5, BHLHE40, BICRAL, BIN2, BLCAP, BLK, BLM, BLMH, BLNK, BLVRA, BLVRB, BMAL1, BMAL2, BMPR1A, BNIP2, BNIP3, BORA, BORCS6, BPNT2, BPTF, BRAP, BRCA1, BRCA2, BRD1, BRD2, BRD3, BRD3OS, BRD4, BRPF1, BRWD1, BSDC1, BSG, BTAF1, BTG2, BUB1, BUB1B, BUB3, C10orf95, C11orf24, C11orf68, C12orf43, C14orf93, C1GALT1C1, C1orf54, C21orf91, C2CD2L, C2CD3, C2CD5, C2orf42, C2orf68, C3orf52, C5orf15, C9orf40, CAAP1, CACTIN, CACYBP, CAD, CALB2, CALD1, CALU, CAMK1D, CAMKK2, CAND1, CANT1, CAP1, CAPN2, CASC3, CASD1, CASK, CASP3, CASP8AP2, CBFA2T3, CBFB, CBLL1, CBR1, CBR4, CBX4, CCDC25, CCDC28A, CCDC28B, CCDC59, CCDC69, CCL4, CCN1, CCN2, CCN5, CCNA2, CCNB1IP1, CCNB2, CCND1, CCND3, CCNF, CCNG2, CCNL1, CCNL2, CCNT2, CD163, CD22, CD244, CD38, CD4, CD55, CD58, CD83, CD9, CD93, CDC123, CDC25A, CDC40, CDC42, CDC42BPB, CDC42EP1, CDC42EP2, CDC42EP4, CDC45, CDC50B, CDC7, CDCA8, CDH1, CDH13, CDH2, CDK1, CDK12, CDK13, CDK2AP1, CDK7, CDKN1A, CDKN2AIP, CDKN2D, CDT1, CEBPB, CEBPD, CEBPG, CELF1, CELSR1, CEMIP2, CENPA, CENPB, CENPE, CENPF, CENPT, CEP15, CEP152, CEP192, CEP350, CEP55, CEP63, CEP68, CEP76, CEP85, CETN2, CFB, CGGBP1, CGRRF1, CHAF1A, CHAF1B, CHCHD7, CHD1, CHD1L, CHD4, CHD7, CHD8, CHERP, CHM, CHMP7, CHPF, CHRM5, CHST10, CHST3, CHSY1, CHTOP, CIB1, CIDEB, CIRBP, CIRSR, CKAP5, CLASP2, CLBA1, CLCF1, CLCN6, CLDN1, CLEC16A, CLIP1, CLK1, CLK2, CLK3, CLPX, CLU, CNBP, CNIH4, CNKSR1, CNOT1, CNTRL, COA3, COIL, COL13A1, COL6A2, COLQ, COPB2, COPE, COPS7B, COPZ2, COQ10B, COQ2, COQ3, CORO1A, COX10, COX15, COX7A2L, CPAP, CPEB3, CPQ, CPSF4, CPSF6, CPT2, CRABP2, CRAT, CRBN, CREB3, CREBBP, CREBL2, CREBZF, CRIP2, CRK, CRLF3, CROCC, CRY2, CRYBB1, CRYBG2, CSE1L, CSF1, CSGALNACT2, CSK, CSNK1A1, CSTF2T, CTBP1, CTC1, CTCF, CTDSPL, CTH, CTNNBL1, CTR9, CTSA, CTSB, CTSD, CUL1, CUL9, CXXC4, CYB5R1, CYB5R3, CYB5R4, CYBC1, CYCS, CYFIP2, CYP27B1, CYP4F11, CYSLTR1, CYTH1, CYTIP, DAG1, DALRD3, DAP, DAPP1, DAZAP1, DBF4, DBP, DBR1, DCAF1, DCAF15, DCAF8, DCBLD2, DCK, DCLRE1A, DCP1A, DCP2, DCTN5, DDIT4, DDX11, DDX18, DDX23, DDX28, DDX39A, DDX46, DDX50, DDX51, DDX54, DDX60, DEDD, DENND4A, DENND4B, DEPDC5, DERL2, DESI2, DFFB, DGKD, DHODH, DHPS, DHRS3, DHX15, DHX30, DHX8, DIDO1, DIMT1, DIPK2B, DKK1, DLAT, DLG5, DLGAP5, DMAC2, DMTF1, DNAAF2, DNAJB1, DNAJB2, DNAJB4, DNAJB5, DNASE1L1, DNMBP, DNMT1, DOK1, DOLK, DPF2, DPH2, DPP8, DPYSL3, DSCC1, DSTN, DTL, DUSP1, DUSP14, DUSP2, DUSP3, DUSP4, DUSP5, DUSP7, DUT, DYNC1LI1, DYSF, E2F1, E2F3, EAF2, ECT2, EDC4, EDN1, EED, EEF1E1, EEF2, EEIG1, EFHD2, EFNA1, EFR3A, EGLN3, EGR1, EHBP1, EHD4, EHMT2, EIF1, EIF2AK3, EIF2B3, EIF2B5, EIF3L, EIF4EBP1, EIF4EBP2, EIF4ENIF1, EIF6, ELAVL1, ELAVL3, ELF1, ELF2, ELF3, ELK4, ELL, ELP6, EMC3, EML3, EMP1, ENAH, ENTPD6, ENY2, EP300, EP400, EPAS1, EPB41, EPHA2, EPHX1, EPS15, ERBB2, ERBB3, EREG, ERH, ERN1, ERO1A, ESPL1, ESR2, ESRP1, ESRP2, ETFDH, ETHE1, ETS2, ETV4, EWSR1, EXO1, EXOSC2, EXOSC5, EXOSC7, EXOSC8, EXOSC9, EXT2, EYA3, EZH1, EZH2, F11R, F2RL1, FAAP100, FADD, FADS3, FAM114A1, FAM117A, FAM193A, FAM216A, FAM50A, FAM53B, FAM53C, FAM76A, FANCF, FANCI, FARP1, FARSA, FASTKD1, FASTKD5, FAT1, FAT4, FAU, FBL, FBN1, FBXO17, FBXO2, FBXO3, FBXO46, FBXO5, FDFT1, FDPS, FEM1C, FEN1, FGD1, FGD6, FGF5, FHL2, FICD, FIP1L1, FIRRM, FKBP10, FKBP5, FKTN, FLII, FLNB, FLOT1, FLRT3, FLT3, FLT4, FNBP4, FNDC3B, FNTA, FOS, FOSB, FOSL1, FOSL2, FOXD1, FOXJ3, FOXN3, FOXO4, FRAT1, FRAT2, FSTL3, FTH1, FXN, FYB1, FZD6, G3BP2, G6PC3, G6PD, GAB1, GABARAPL1, GABPA, GABPB1, GADD45A, GADD45B, GALE, GALNT11, GAR1, GART, GAS1, GAS2, GAS2L1, GAS6, GATAD2A, GBE1, GCC2, GCDH, GCLM, GDE1, GDF11, GDF15, GEM, GEMIN2, GEMIN4, GEMIN8, GFPT1, GGA3, GGNBP2, GIGYF2, GIMAP4, GINS3, GLE1, GLMN, GLRX5, GLT8D2, GMEB1, GMPPA, GNA11, GNG7, GNL1, GNPDA1, GNRH1, GNS, GOLGA2, GOLGA4, GOLGB1, GOLT1B, GON4L, GOT1, GPATCH2L, GPATCH3, GPBP1L1, GPC4, GPD2, GPR171, GPR39, GPR63, GPRC5D, GPSM3, GRN, GRWD1, GSN, GTF2B, GTF2E1, GTF2I, GTF2IRD1, GTF3C2, GTPBP2, GTPBP3, GTPBP4, GTSE1, GUCA1A, GUK1, GUSB, H1-0, H1-6, H2AC17, H2AC4, H2BC3, H3-4, HABP4, HADH, HADHA, HAS2, HAUS3, HBEGF, HCFC1, HDAC2, HDAC5, HDDC2, HDLBP, HEBP1, HECA, HELZ, HEMK2, HERC1, HES1, HEXIM1, HINFP, HJURP, HMGA2, HMGB1, HMGB2, HMGN4, HMGXB4, HMOX1, HNRNPA0, HNRNPA1, HNRNPA2B1, HNRNPC, HNRNPD, HNRNPF, HNRNPH1, HNRNPH3, HNRNPR, HNRNPU, HNRNPUL1, HNRNPUL2, HOXA2, HOXB7, HPCAL4, HPS1, HSD17B11, HSD17B6, HSD17B8, HSF2, HSF2BP, HSP90B1, HSPA14, HSPA4L, HSPA5, HSPBAP1, HSPG2, HTATIP2, HYI, ICE2, IDI1, IER3, IFI27, IFI6, IFT20, IFT54, IFT70A, IGF1R, IGFBP1, IGFBP6, IGFLR1, IKBKB, IKZF5, IL10RA, IL12RB1, IL21R, IL2RA, IL2RG, IL6, IL6R, ILK, ILKAP, IMP3, IMPACT, INCENP, INF2, ING1, ING3, INHBC, INHBE, INPP1, INPP5A, INPP5B, INSIG1, INSR, INTS11, INTS12, INTS14, INTS15, INTS3, INTS5, INTS6, INTS7, INTS8, INTS9, IP6K1, IP6K2, IQCB1, IQCC, IQCE, IQSEC2, IRAK4, IRF2, ISG20, ISG20L2, IST1, ITCH, ITGA3, ITGB7, ITM2A, ITM2B, ITPR2, ITPR3, IZUMO4, JARID2, JCAD, JMJD6, JRK, JUN, JUNB, JUND, KANK2, KANSL2, KAT2A, KAT5, KAT6A, KAT8, KATNA1, KATNB1, KCNH2, KDELR2, KDELR3, KDM1A, KDM3A, KDM3B, KDM5A, KDM6B, KDM8, KEAP1, KHDC4, KIAA0513, KIAA0586, KIF11, KIF14, KIF15, KIF1B, KIF1C, KIF21B, KIF22, KIF23, KIF2A, KIF2C, KIFBP, KIFC1, KIFC3, KIRREL1, KLF10, KLF13, KLF3, KLF4, KLF5, KLF6, KLHDC3, KLHL24, KLHL29, KLK5, KMT2A, KMT5A, KNTC1, KRI1, KTN1, L1CAM, LAIR1, LAMC1, LAMP2, LAMTOR2, LAPTM4A, LARP4B, LARP6, LARP7, LARS1, LASP1, LBR, LDB1, LDLRAD4, LDOC1, LEMD3, LENEP, LEPROT, LETM1, LETMD1, LGALS8, LGMN, LHFPL2, LIF, LIG1, LIG3, LIG4, LIMD1, LIMD2, LINS1, LIPA, LIPG, LIPT1, LMAN2L, LMBR1L, LMNB1, LONP1, LPAR1, LPP, LRCH4, LRIG2, LRP10, LRP2BP, LRP5, LRRC49, LSM1, LSM2, LSM6, LTA4H, LUC7L, LY6E, MACO1, MAD2L1, MADD, MAFF, MAFG, MAGOH, MAGT1, MAK16, MAML3, MAN1A1, MAN2B1, MAN2B2, MANSC1, MAP1S, MAP2, MAP2K5, MAP2K7, MAP3K14, MAP3K4, MAP4, MAP4K2, MAP4K5, MAPRE2, MAPRE3, MARCHF8, MARF1, MAST3, MAT2A, MAZ, MBD3, MBNL1, MBTPS2, MCFD2, MCM10, MCM2, MCM3, MCM4, MCM5, MCM6, MCM7, MCM9, MCMBP, MCPH1, MCRS1, MDH1, MDN1, ME1, MED1, MED12, MED23, MED24, MED4, MEN1, METAP1, METTL13, METTL17, MGA, MGAT4B, MGST3, MICA, MICAL1, MICALL1, MICALL2, MIIP, MIOS, MIS12, MIS18A, MKI67, MKRN2, MKS1, MLEC, MLF1, MLLT10, MMACHC, MMP2, MMP24, MMUT, MORC3, MORF4L2, MOSPD1, MPC1, MPDU1, MPDZ, MPHOSPH9, MPZL1, MRGBP, MRM3, MRPL16, MRPL17, MRPL3, MRPL34, MRPL42, MRPS14, MRPS18B, MRPS27, MS4A6A, MSH6, MSL1, MSL2, MST1R, MT1F, MTA1, MTA2, MTCH1, MTDH, MTERF3, MTF2, MTHFD2, MTMR11, MTMR14, MTMR4, MTMR6, MTNAP1, MTNR1B, MTO1, MTPAP, MTR, MTREX, MUL1, MVP, MXD3, MYBL2, MYBPC2, MYC, MYCBP2, MYH14, MYH9, MYO10, MYO1E, MYO6, MZF1, N4BP2L2, NAA16, NACA, NACC2, NAGLU, NANS, NARF, NASP, NAT10, NBR1, NCAPD2, NCAPD3, NCAPG, NCAPH, NCOR1, NCS1, NDC80, NDEL1, NDRG1, NDST2, NDUFA1, NDUFA7, NDUFAF4, NDUFS2, NDUFS7, NDUFV1, NECTIN2, NEIL3, NEK2, NF2, NFATC3, NFE2L1, NFE2L2, NFIB, NFS1, NFX1, NFYA, NGDN, NGLY1, NHP2, NINJ1, NIPBL, NIPSNAP3B, NISCH, NKAPD1, NKRF, NKTR, NLE1, NME7, NMT2, NOAZFP, NOL11, NOL12, NOL8, NOL9, NOLC1, NONO, NOP14, NOP16, NOTCH4, NPC1, NPC2, NPDC1, NPLOC4, NPTN, NQO1, NQO2, NR2F2, NR2F6, NRF1, NRIP1, NRSN2, NSD2, NSL1, NSMAF, NSMCE4A, NSUN6, NT5E, NTHL1, NTRK1, NUAK1, NUCB2, NUDT21, NUFIP1, NUP133, NUP153, NUP160, NUP205, NUP42, NUP43, NUP58, NUP62, NUP88, NUP98, NUPR1, NUSAP1, NXF1, OAT, OAZ1, OBI1, OBSL1, ODC1, OFD1, OGA, OIP5, OPTN, OR1F1, ORC2, ORMDL2, OSBPL1A, OSBPL8, OSER1, OSGIN1, OSTM1, OTUD4, P3H4, P4HA1, P4HA2, P4HB, PA2G4, PAFAH1B3, PAICS, PAK2, PAK4, PALB2, PALS1, PAPSS2, PARP1, PARP16, PARP2, PARPBP, PARVA, PATZ1, PAWR, PAXBP1, PAXIP1, PBRM1, PBXIP1, PCBD1, PCBP1, PCDH12, PCF11, PCGF2, PCK2, PCLAF, PCM1, PCNA, PCNT, PCNX1, PCSK7, PCYOX1, PDCD11, PDE1C, PDE4A, PDE6B, PDE6D, PDGFA, PDK1, PDLIM2, PDS5A, PDS5B, PDSS1, PEA15, PECAM1, PELI1, PELP1, PER1, PER2, PER3, PES1, PEX10, PEX16, PFAS, PFKP, PFN2, PGM1, PGM3, PGRMC1, PGS1, PHC2, PHF14, PHF21A, PHF3, PHF8, PHGDH, PHIP, PHKA2, PHLDA1, PHLDA2, PHLDA3, PI4K2A, PI4KA, PIAS1, PICK1, PIDD1, PIK3C3, PIKFYVE, PIM2, PIMREG, PIN4, PINK1, PIP4K2C, PIR, PITX2, PKM, PLA2G15, PLA2G6, PLAGL2, PLAUR, PLCG2, PLD2, PLD3, PLEKHA5, PLEKHO2, PLK1, PLK2, PLK4, PLOD1, PLOD2, PLPBP, PLXNA3, PLXNB2, PLXND1, PMAIP1, PMF1, PMS1, PNISR, PNN, PNP, PNRC1, PNRC2, POGK, POGLUT1, POGZ, POLA2, POLB, POLD1, POLD3, POLE3, POLG2, POLQ, POLR2D, POLR2L, POLR3B, POLR3D, POLR3K, POMGNT1, POR, POT1, POU2F1, PPARD, PPAT, PPDPF, PPFIBP1, PPIH, PPM1D, PPME1, PPP1CC, PPP1R10, PPP1R13L, PPP1R15A, PPP1R16B, PPP1R26, PPP1R3C, PPP1R8, PPP2CB, PPP2R1B, PPP2R3B, PPP2R3C, PPP2R5B, PPP2R5C, PPP3CB, PPP4R1, PPP4R3A, PPP5C, PPP6R1, PPRC1, PRCC, PRDM10, PRIM1, PRKAR2B, PRMT1, PRMT2IP, PROCR, PRORP, PROSER1, PRP4K, PRPF3, PRPF38B, PRPF40A, PRPF8, PRPSAP2, PRR14, PRR16, PRR3, PRRC2A, PRRC2B, PRRC2C, PRRG1, PRSS23, PRSS8, PRUNE1, PSAP, PSMB10, PSMB5, PSMD12, PSME1, PSME4, PSMG1, PSMG2, PSPC1, PTBP1, PTBP2, PTCD3, PTDSS1, PTGDR2, PTGES, PTK2B, PTPN12, PTPN14, PTPN6, PTPRF, PTPRJ, PTPRR, PTS, PTTG1IP, PUM1, PUM2, PUS1, PUS7L, PWP2, PYGL, PYGM, QRICH1, QTGAL, QTRT2, R3HCC1, R3HCC1L, R3HDM1, RAB11FIP5, RAB22A, RAB32, RAB9A, RAD17, RAD51, RAD51D, RAD54L2, RAD9A, RAF1, RAG2, RALGDS, RANBP6, RARRES2, RARS1, RASAL2, RASGRP2, RASSF1, RBBP5, RBBP6, RBFOX2, RBL1, RBM10, RBM12, RBM14, RBM15, RBM15B, RBM22, RBM25, RBM26, RBM28, RBM38, RBM39, RBM48, RBM5, RBM6, RBM8A, RBX1, RCBTB2, RCHY1, RCL1, RCN2, RCOR1, RCOR3, REL, REPIN1, RER1, RETSAT, REV1, REV3L, REXO4, RFC3, RFC4, RFWD3, RFX3, RFX7, RFXAP, RGS16, RGS3, RHOB, RHOT1, RIF1, RIMS3, RIN1, RIOK2, RIOX1, RIT1, RMI1, RNF113A, RNF126, RNF138, RNF141, RNF187, RNF220, RNF34, RNF38, RNFT2, RNMT, RNPS1, RPA1, RPA2, RPAIN, RPF1, RPIA, RPLP2, RPP14, RPP30, RPRD1A, RPRD2, RPS14, RPS6KA1, RPS6KA4, RPUSD2, RRAD, RRAGA, RRAS, RRM1, RRN3, RRP1B, RSBN1, RSL1D1, RSL24D1, RSRC2, RTF1, RTL8A, RTL8C, RUBCNL, RUFY1, RUSC1, RUSC2, RUVBL1, S100A14, S100PBP, SACM1L, SAMD4A, SAP30, SARDH, SART3, SASH1, SAT1, SAXO6, SCAF8, SCAP, SCARF1, SCMH1, SCNN1A, SCRN1, SDC3, SDC4, SDCBP, SDF2, SDF4, SDHAF1, SDR39U1, SEC23A, SEC31B, SEC63, SEMA3A, SEMA3B, SEPHS1, SEPTIN10, SEPTIN6, SERBP1, SERGEF, SERINC3, SERP1, SERPINH1, SERTAD3, SETD1A, SETD1B, SETD2, SETD5, SETDB1, SETMAR, SETX, SF1, SF3A1, SF3A2, SF3B1, SF3B3, SFPQ, SFSWAP, SGCE, SGSM3, SH2D4A, SH3BGRL3, SHMT2, SHOC2, SHQ1, SIAH2, SIGLEC1, SIK3, SIL1, SIRAL2, SIRT1, SIRT4, SIX1, SIX5, SKA1, SKP2, SLBP, SLC11A1, SLC11A2, SLC16A3, SLC19A1, SLC1A1, SLC22A5, SLC25A12, SLC25A13, SLC25A15, SLC25A20, SLC25A38, SLC2A1, SLC2A10, SLC2A4RG, SLC30A1, SLC31A1, SLC35B1, SLC35F5, SLC38A6, SLC38A7, SLC39A1, SLC3A2, SLC48A1, SLC61A1, SLC67A1, SLC6A8, SLC7A1, SLC7A11, SLC9A1, SLC9D1, SLK, SLTM, SMAD3, SMAD7, SMAGP, SMARCA4, SMARCB1, SMARCC1, SMARCD1, SMARCD2, SMARCE1, SMC2, SMC4, SMC6, SMIM8, SMNDC1, SMOX, SMU1, SMURF1, SMURF2, SNAPC1, SNAPC5, SND1, SNIP1, SNRK, SNRNP35, SNRNP40, SNRPA, SNRPD1, SNRPE, SNRPF, SNTG2, SNUPN, SNW1, SNX7, SOCS1, SOCS5, SOCS6, SON, SOS1, SOX12, SP2, SP3, SPA17, SPAG16, SPAG4, SPAG5, SPAG9, SPARC, SPAST, SPCS2, SPDL1, SPHK2, SPINT1, SPN, SPR, SPRY2, SPSB1, SPSB3, SPTAN1, SPTLC1, SQSTM1, SREBF2, SREK1, SRF, SRM, SRPX2, SRRM1, SRSF1, SRSF11, SRSF3, SRSF5, SRSF7, SRSF8, SS18L2, SSBP3, SSH3, SSRP1, STAM2, STARD7, STARD8, STAU1, STK3, STMN1, STRADA, STUB1, STX4, STXBP1, STYXL1, SUGP1, SUOX, SUPT16H, SUPT20H, SUSD6, SUV39H1, SUZ12, SYDE1, SYF2, SYNCRIP, SYNM, SYNPO, SYNRG, SYP, SYTL2, TACC3, TADA2A, TAF12, TAF4B, TAF5, TAF6L, TAF9, TAGLN, TALDO1, TAPT1, TARBP1, TARDBP, TASOR, TATDN2, TAX1BP1, TBC1D15, TBC1D2, TBC1D22B, TBC1D5, TBC1D8B, TBP, TBPL1, TCEAL4, TCEAL9, TCERG1, TCF12, TCF20, TCF3, TCF7L2, TCOF1, TDP1, TDRD7, TEAD3, TEAD4, TEDC2, TENT5C, TERF2IP, TERT, TES, TESK2, TEX10, TEX14, TFAM, TFAP4, TFB2M, TFDP1, TFDP2, TFE3, TFEB, TFIP11, TGIF1, TGIF2, TGS1, THAP1, THAP10, THAP11, THEM6, THEMIS2, THOC2, THOP1, THSD4, THUMPD1, THUMPD2, THYN1, TIA1, TIMELESS, TIMM13, TIMM44, TINF2, TIPARP, TIPIN, TJAP1, TJP1, TK2, TLCD3A, TLE1, TLE3, TLK1, TLK2, TM4SF1, TM6SF1, TM7SF2, TM9SF1, TMA16, TMBIM1, TMBIM4, TMC6, TMCO6, TMED1, TMEM115, TMEM158, TMEM184B, TMEM185B, TMEM186, TMEM242, TMEM258, TMEM260, TMEM268, TMEM43, TMEM45A, TMEM62, TMEM70, TMPO, TMUB2, TNFAIP1, TNFAIP6, TNFRSF12A, TNFRSF17, TNFRSF1A, TNFRSF4, TNFSF14, TNIP1, TNKS, TNNT1, TNRC6B, TNS3, TOB1, TOE1, TOMM70, TOP2A, TOP2B, TOP3A, TOP3B, TOPBP1, TOPORS, TOR1B, TOR3A, TPD52L1, TPM1, TPMT, TPR, TRA2B, TRAF3IP3, TRAF6, TRAIP, TRAM2, TRANK1, TRAPPC11, TRAPPC13, TRAPPC6A, TREM2, TREML2, TRIAP1, TRIM2, TRIM22, TRIM24, TRIM27, TRIM28, TRIM33, TRIO, TRIOBP, TRIP10, TRIT1, TRMT1, TRMT11, TRMT13, TRNAU1AP, TRRAP, TSC22D4, TSEN2, TSEN34, TSKU, TSLIG2, TSNAX, TSPAN15, TSPAN3, TSPAN4, TSPYL2, TSR3, TTC31, TTF1, TTI2, TTK, TUBB2A, TUBB4B, TUBB6, TUBGCP3, TUBGCP4, TUBGCP5, TUFT1, TULP3, TXLNA, TXLNG, TXNL1, TXNL4A, TXNL4B, TXNRD1, TYMS, TYRO3, TZMP1, U2SURP, UBA2, UBC, UBE2D3, UBE2E1, UBE2G2, UBE2H, UBE2N, UBE2O, UBE2Z, UBE3A, UBE4B, UBIAD1, UBR2, UBR5, UBR7, UBTD1, UBTF, UBXN2B, UBXN7, UCHL5, UCP2, UFC1, UGDH, UIMC1, ULBP2, UMPS, UPF1, UPF2, UPF3A, UPF3B, UPP1, UQCRQ, URB1, URB2, URGCP, USP1, USP16, USP20, USP21, USP24, USP34, USP7, USPL1, UTP18, UTP3, UVRAG, UXS1, VAMP1, VAMP3, VANGL1, VAPB, VARS1, VASH1, VASH2, VASP, VCL, VCPIP1, VEGFA, VKORC1, VPS13C, VPS16, VPS37C, VPS52, VPS72, VRK1, VTI1B, WAC, WAPL, WASL, WDCP, WDR19, WDR3, WDR37, WDR4, WDR43, WDR45, WDR45B, WDR48, WDR5B, WDR74, WDR76, WDR82, WDTC1, WEE1, WFS1, WIPI1, WLS, WRAP73, WRN, WSB2, WTAP, XPO1, XPOT, XRCC5, YAF2, YARS1, YEATS4, YES1, YIPF3, YIPF5, YIPF6, YJU2, YJU2B, YKT6, YLPM1, YPEL1, YRDC, YTHDC1, YTHDF2, YWHAB, YY1, YY1AP1, ZBED5, ZBTB1, ZBTB11, ZBTB14, ZBTB17, ZBTB24, ZBTB39, ZBTB48, ZBTB5, ZC3H4, ZCCHC10, ZCCHC4, ZCCHC8, ZDHHC7, ZFC3H1, ZFP36, ZFP36L1, ZFP64, ZFTA, ZKSCAN4, ZMYM1, ZMYM2, ZMYM3, ZMYND11, ZNF10, ZNF124, ZNF136, ZNF142, ZNF143, ZNF146, ZNF195, ZNF200, ZNF202, ZNF207, ZNF212, ZNF223, ZNF227, ZNF230, ZNF24, ZNF248, ZNF26, ZNF267, ZNF273, ZNF277, ZNF282, ZNF292, ZNF318, ZNF324, ZNF324B, ZNF335, ZNF337, ZNF394, ZNF430, ZNF451, ZNF473, ZNF516, ZNF518A, ZNF592, ZNF609, ZNF629, ZNF639, ZNF654, ZNF671, ZNF672, ZNF688, ZNF696, ZNF710, ZNF749, ZNF750, ZNF76, ZNF764, ZNF770, ZNF804A, ZNF814, ZNF821, ZNF84, ZNHIT6, ZRSR2, ZSWIM8, ZWINT, ZYX

Column: mmc7.xlsx-d24-Unnamed_1
Genes (1162): ABCA7, ABCC3, ABCE1, ABHD4, ACIN1, ACOT9, ACTN1, ACTR6, ACVR1, ADGRG1, ADH6, ADM, ADNP, ADRM1, ADSL, AFTPH, AGTR2, AIMP1, AKAP12, AKR1A1, AKR1C1, AKR1C2, ALDH5A1, ALKBH1, AMOTL2, ANAPC5, ANG, ANGEL2, ANGPTL4, ANKRD27, ANP32A, ANP32B, ANP32E, ANXA4, ANXA7, APBA3, APEX1, APOBEC3B, APOBR, APPL1, AQP8, ARHGAP1, ARHGAP11A, ARHGAP19, ARHGAP25, ARHGAP29, ARHGEF2, ARHGEF5, ARHGEF9, ARID5A, ARL5A, ARMC6, ARMCX1, ARNT, ARNT2, ARPC1A, ARSD, ASF1B, ASH2L, ASMTL, ATAD2B, ATF1, ATF5, ATM, ATOSB, ATP1B1, ATP5F1A, ATP6V0D1, ATP6V1E1, ATP9A, AUNIP, AURKA, AVPI1, AXL, B3GALT4, B3GALT5, BAG3, BATF3, BAZ1A, BCL2L13, BCLAF1, BCOR, BDH1, BHLHE40, BLK, BLM, BLMH, BLNK, BLVRA, BLVRB, BMAL2, BMPR2, BNIP3, BPTF, BRAP, BRCA1, BRCA2, BRD2, BRD3OS, BRD4, BRWD1, BSDC1, BTG2, BUB1, BUB1B, BUB3, C1GALT1C1, C2CD5, C3AR1, C5orf15, C9orf40, CACYBP, CAD, CALD1, CALU, CAMKK2, CANT1, CAP1, CAPNS1, CASC3, CASD1, CASP8AP2, CAV2, CBFB, CBR1, CBR4, CBX3, CCDC28A, CCDC28B, CCN1, CCN2, CCNA2, CCNB2, CCND1, CCND3, CCNE2, CCNF, CCNG2, CCNT2, CCT3, CD52, CD55, CD74, CDC123, CDC25A, CDC45, CDC7, CDCA8, CDH13, CDIPT, CDK1, CDK2AP1, CDK5RAP3, CDKAL1, CDKN1A, CDKN2AIP, CDKN2D, CDT1, CEBPB, CEBPG, CELF2, CENPA, CENPF, CENPM, CEP350, CEP55, CEP68, CEP85, CHAF1A, CHAF1B, CHMP7, CHTOP, CIRBP, CKAP4, CKAP5, CLASP2, CLCF1, CLCN6, CLDN3, CLEC16A, CLK3, CLTC, CNOT7, CNTRL, COA3, COLQ, COPZ2, COQ10B, COQ2, CORO1C, COX10, CPAP, CPE, CPSF6, CRAT, CREB3, CREBBP, CRIM1, CRK, CRTAP, CRYZ, CSE1L, CSGALNACT2, CSK, CSPP1, CTBP1, CTSA, CTSD, CTSS, CUL9, CWF19L1, CYB5R1, CYB5R3, CYP4F11, DAG1, DARS2, DAZAP1, DBF4, DCAF15, DCAF16, DCAF17, DCK, DCLRE1A, DCP1A, DCTPP1, DDIT4, DDX11, DDX18, DDX23, DDX28, DDX39A, DDX46, DDX51, DEAF1, DENND1B, DHODH, DHX30, DKK3, DLG5, DLGAP5, DMTF1, DNA2, DNAJB1, DNAJB4, DNASE1L1, DNMT1, DOK3, DOLK, DRAP1, DST, DTL, DUSP1, DUSP14, DUSP3, DUSP4, DUSP5, DUT, E2F1, E2F8, EAF2, ECHDC2, ECT2, EDN1, EED, EEF1E1, EEF2, EFNA5, EGLN3, EIF1B, EIF2AK3, EIF3E, EIF3G, EIF3H, EIF3L, EIF4E, EIF6, ELAVL1, ELL, ELP4, ENAH, ENPP1, EPAS1, EPS8L2, ERGIC3, ERO1B, ESPL1, ETHE1, EWSR1, EXO1, EXOSC2, EXOSC7, EXOSC8, EXOSC9, EZH1, EZH2, F2RL1, FAAP100, FADD, FADS2, FADS3, FAM114A1, FAM117A, FAM193A, FAM216A, FANCA, FANCC, FANCI, FASTKD1, FAT1, FBL, FBXO2, FBXO42, FBXO5, FDFT1, FDPS, FEM1C, FEN1, FGD6, FHL2, FIRRM, FLOT1, FNBP1L, FNBP4, FOS, FOXN3, FOXO4, FXN, G6PD, GABARAPL1, GABPB1, GADD45A, GADD45B, GALE, GALK1, GAR1, GAS2L1, GAS6, GBE1, GCDH, GCLM, GEMIN4, GEMIN8, GGCX, GID4, GINS1, GINS2, GINS3, GLA, GLRX5, GLT8D2, GMPPA, GNG7, GNPDA1, GNS, GOLGA1, GOLGA7, GOLGB1, GOLT1B, GOT1, GPATCH2L, GPATCH3, GPR107, GRAMD2B, GRAMD4, GRB2, GRK6, GRN, GRSF1, GSPT1, GTF2B, GTF2H5, GTF3A, GTPBP4, GTSE1, GUF1, H2AC17, H2AZ1, HADH, HAX1, HBEGF, HCFC1, HDAC2, HDAC5, HDLBP, HECA, HERC1, HESX1, HGS, HINFP, HIRIP3, HMGB1, HMGB2, HMGCR, HMGN5, HMOX1, HNRNPA1, HNRNPA2B1, HNRNPD, HNRNPF, HNRNPH3, HNRNPM, HNRNPR, HNRNPU, HPCAL1, HPCAL4, HPF1, HPSE, HSD17B8, HSP90B1, HSPA12A, HSPA13, HSPA14, HTATIP2, HYAL2, IARS1, ICMT, IDI1, IDS, IER3, IFI6, IGFBP3, IGSF6, IKZF5, IL10RA, IL13RA1, IMP3, IMPDH2, INCENP, ING3, INPP1, INSIG1, INSR, INTS12, INTS5, INTS7, IPO5, IRF6, IRS1, IRS2, IST1, ITCH, ITGA3, ITGA5, ITGAM, ITGB3BP, ITGB5, ITM2B, ITSN2, IZUMO4, JCAD, JUN, KATNA1, KDELR3, KDM1A, KDM3A, KDM3B, KDM4C, KDM6B, KEAP1, KHDC4, KHDRBS1, KHSRP, KIAA0513, KIAA0586, KIF11, KIF14, KIF15, KIF1B, KIF20A, KIF22, KIF23, KIF2C, KIF5B, KIFC1, KLF6, KLHL24, KTN1, L1CAM, LAMB2, LAMB3, LAMC1, LAMP2, LAPTM4A, LARP1, LARP6, LARS2, LBR, LDAF1, LDB1, LEPROT, LETM1, LETMD1, LGMN, LIG1, LILRB4, LIPA, LITAF, LMBR1L, LMNB1, LRFN4, LRP10, LRRC42, LRRC49, LRRC59, LSM1, LSM2, LSM6, LUZP1, LYPD3, LYRM4, MACO1, MAD2L1, MAFF, MAGOHB, MAK16, MAN1A1, MAN2B1, MAN2C1, MANBA, MANSC1, MAP1LC3B, MAP3K11, MAP3K14, MAP3K4, MAP7D3, MAPRE2, MAPRE3, MARF1, MARK3, MAST3, MATK, MATN1, MBNL1, MBTD1, MCM10, MCM2, MCM3, MCM4, MCM5, MCM6, MCM7, MCM9, MCMBP, MDM2, MED24, MED4, MEF2D, MEN1, METAP1, METTL8, MGAT4B, MICA, MICAL1, MIS18A, MISP, MKI67, MKRN2, MMACHC, MMP14, MMUT, MOSPD1, MPDU1, MPDZ, MPHOSPH9, MRGBP, MRPL16, MRPL23, MRPL3, MRPL48, MRPL9, MRPS14, MRTO4, MSH6, MSL1, MTA2, MTARC2, MTFR1, MTHFD1, MTHFD2, MTMR11, MTMR12, MTMR14, MTMR4, MTPAP, MVP, MYBL2, MYBPC2, MYC, MYCBP2, MYH9, MYO1E, NACA, NAGK, NARF, NARS1, NASP, NBAS, NCAPD3, NCAPG, NCAPH, NCS1, NDC80, NDRG1, NDUFA7, NECTIN2, NEIL3, NEK2, NF2, NHP2, NINJ1, NLE1, NME7, NNT, NOL9, NOP14, NOP16, NPC1, NPDC1, NPL, NPM3, NQO2, NR2C2, NRF1, NSD2, NSL1, NSMAF, NT5E, NTHL1, NTRK1, NUCB2, NUCLEOLIN, NUP107, NUP133, NUP160, NUP205, NUP42, NUP43, NUP58, NUP62, NUP88, NUPR1, NVL, NXF1, NXF3, OARD1, OFD1, OGA, OGT, OIP5, OPTN, OR11A1, ORC2, ORMDL2, OSBPL2, OSER1, OSGIN1, OXCT1, P3H4, P4HA1, P4HA2, P4HB, PA2G4, PAICS, PALB2, PAN2, PAOX, PAPOLG, PAQR4, PARD6B, PARG, PARP1, PARP2, PARPBP, PARVA, PATZ1, PAXBP1, PAXIP1, PBRM1, PBXIP1, PCBD1, PCF11, PCK2, PCLAF, PCNA, PCNT, PDE1B, PDE6D, PDP1, PDS5A, PDSS1, PEA15, PELI1, PER1, PEX10, PEX16, PFAS, PFKFB3, PGM1, PGRMC1, PHB1, PHF14, PHF21A, PHGDH, PI4K2A, PI4KA, PIAS1, PIDD1, PIGG, PIK3CD, PIM2, PIMREG, PINK1, PLA2G15, PLA2G6, PLCB4, PLCG2, PLEKHA1, PLEKHG3, PLEKHJ1, PLEKHO1, PLK1, PLK4, PLOD1, PLOD2, PLXNA3, PLXNB2, PLXNB3, PMAIP1, PMF1, PMS1, PNP, PNRC1, POGK, POGZ, POLA1, POLA2, POLD1, POLD4, POLE, POLE2, POLE3, POLR2D, POLR2G, POLR2L, POLR3B, POLR3D, POLR3K, PON2, POR, PPAT, PPIA, PPIH, PPM1D, PPP1R13L, PPP1R15A, PPP1R8, PPP2R5B, PPP4R1, PPP5C, PPRC1, PREB, PRIM1, PROCR, PROSER1, PRPF3, PRPF38B, PRPF8, PRR14, PRR3, PRRC2B, PRRC2C, PRSS8, PSAP, PSMB10, PSMB6, PSMD14, PSME1, PSMG2, PTBP1, PTBP2, PTCD3, PTDSS1, PTK2B, PTPN21, PTPRF, PTPRH, PTPRR, PTTG1IP, PUM2, PUS1, PUS7L, PXDC1, PXN, PYGL, R3HCC1L, RAB22A, RAD17, RAD51, RAD51D, RAD54L, RAD54L2, RAF1, RASGRP2, RBBP4, RBBP5, RBL1, RBM12, RBM14, RBM28, RBM48, RBM5, RBM6, RBM8A, RBX1, RCHY1, RCN2, RCOR1, RCOR3, RECQL4, REL, RENBP, REPIN1, RFC3, RFC4, RFX3, RFX7, RGS16, RHBDF1, RHOA, RIF1, RIMS3, RIOX1, RMI1, RNASE4, RNASEH2A, RNF115, RNF187, RNGTT, RPA1, RPA2, RPIA, RPL14, RPL30, RPL36, RPP30, RPS6KA1, RPS6KA4, RRAS, RRM1, RRP1, RRP1B, RRP9, RSL24D1, RSRC2, RTN4, RUBCN, RUBCNL, RUSC1, RUSC2, RUVBL1, S100A13, S100PBP, SACM1L, SAP30, SAR1B, SAT1, SC5D, SCAMP5, SCMH1, SCRN1, SDC3, SDCBP, SDF2, SEH1L, SEMA4F, SEPHS1, SERBP1, SERINC1, SERINC3, SERINC5, SERPINH1, SERTAD3, SET, SETD1B, SFN, SFSWAP, SFXN3, SH3BGRL3, SHMT2, SHQ1, SIL1, SIRT1, SIRT4, SKA1, SKP2, SLC12A4, SLC19A1, SLC25A12, SLC25A15, SLC25A20, SLC25A40, SLC27A5, SLC2A1, SLC2A10, SLC2A4RG, SLC31A2, SLC35B1, SLC38A7, SLC3A2, SLC48A1, SLC67A1, SLC6A8, SLC7A11, SLCO1B3, SLTM, SMAGP, SMARCC1, SMARCD2, SMC2, SMC4, SMIM8, SMNDC1, SMTN, SNAI2, SNAPC5, SND1, SNIP1, SNRNP25, SNRNP40, SNRPA, SNRPD1, SNRPD3, SNRPE, SNRPF, SNUPN, SNX7, SOWAHC, SOX12, SPAG4, SPAG5, SPAG9, SPCS2, SPDL1, SPINT1, SPOP, SPR, SPRY2, SPSB1, SPSB3, SQSTM1, SRBD1, SREBF2, SRM, SRP72, SRSF1, SRSF3, SRSF4, SRSF7, SS18L2, SSH3, SSRP1, STAM2, STARD7, STIL, STMN1, STX3, STXBP1, STYK1, SUCLG2, SUGP1, SUMO4, SUPT16H, SUPV3L1, SUZ12, SYF2, SYMPK, SYNCRIP, SYNPO, SYPL1, TACC3, TADA2A, TAF11, TAF1C, TAF5, TANC2, TAPT1, TAS2R8, TASOR, TATDN2, TAX1BP1, TBC1D8B, TBPL1, TCEAL4, TCERG1, TCTN3, TDP1, TDRKH, TEAD4, TERF2IP, TFAP4, TFDP1, TFE3, TGFA, TGFB1I1, THEMIS2, THOP1, THUMPD2, THYN1, TIA1, TIGAR, TIMELESS, TIMM10B, TIMM13, TIMM44, TIMP2, TIPARP, TIPIN, TJAP1, TLCD3A, TLK1, TLK2, TLR7, TM9SF1, TMBIM1, TMCC2, TMCO6, TMEM14A, TMEM185B, TMEM258, TMEM268, TMPO, TNFRSF12A, TNIP1, TOE1, TOMM70, TOP2A, TOP2B, TOPBP1, TPM1, TRA2B, TRAF6, TRANK1, TRAPPC2, TRAPPC6A, TRIM22, TRMT1, TRMT13, TRNAU1AP, TSEN2, TSEN34, TSPAN15, TSPAN4, TSPYL2, TTC31, TTK, TUBB, TUBB2A, TUBB3, TUBB4B, TUBGCP3, TUFM, TUFT1, TUT4, TXN2, TXNL4B, TXNRD1, TYMS, TYRO3, TYROBP, TZMP1, U2SURP, UBA2, UBC, UBE2H, UBE2N, UBE2Q1, UBP1, UBTD1, UBXN1, UBXN7, UCHL5, UCP2, UFC1, UGDH, UGGT2, UPP1, URB2, USP1, USP16, USP20, USP21, USP24, USP3, UVRAG, VAMP1, VANGL1, VDAC3, VEGFA, VPS13B, VPS26A, VPS51, VPS72, VRK1, WDCP, WDHD1, WDR12, WDR19, WDR43, WDR45B, WDR74, WDR76, WDR82, WIPI1, WRAP73, XPO1, XPOT, XRCC5, YAF2, YARS1, YEATS4, YIPF3, YIPF5, YJU2B, YPEL1, YTHDC1, YY1AP1, ZBTB14, ZBTB17, ZBTB48, ZC3H4, ZCCHC10, ZCCHC14, ZCCHC8, ZFP36, ZFP64, ZFX, ZKSCAN4, ZMYM6, ZMYND11, ZNF136, ZNF142, ZNF207, ZNF227, ZNF248, ZNF273, ZNF277, ZNF282, ZNF292, ZNF337, ZNF345, ZNF394, ZNF430, ZNF451, ZNF473, ZNF500, ZNF638, ZNF654, ZNF804A, ZNF821, ZRSR2, ZSCAN32, ZWINT
